Paper: PMC4604434
Gene lists read by software from the paper's tables and supplementary files (Rummagene). Names were converted to human gene symbols, whatever the organism studied; row order is not kept.

Column: supp_053389.115_SuppTable_3_RIPSEQ_edgeR_output_cdsonly.txt--GeneID
Caption: Supplemental Material
Genes (14): H1-1, H1-2, H1-4, H2AC12, H2AC16, H2AC17, H2AX, H2BC17, H2BC9, H3C10, H3C2, H3C7, H4C1, H4C5

Column: supp_053389.115_SuppTable_4_HITSCLIP_edgeR_output_exononly.txt--GeneID
Caption: Supplemental Material
Genes (35): CENPF, FKBP4, H1-2, H1-4, H1-5, H2AC11, H2AC12, H2AC15, H2AC16, H2AC17, H2AC20, H2AC21, H2AC25, H2AC4, H2AC7, H2AC8, H2AX, H2BC11, H2BC17, H2BC21, H2BC9, H3C1, H3C10, H3C2, H3C7, H3C8, H4C1, H4C11, H4C12, H4C2, H4C3, H4C5, H4C9, KIF11, NUP205

Column: supp_053389.115_SuppTable_2_RIPChip_SigGenes.csv--Gene_Symbol
Caption: Supplemental Material
Genes (61): DDIT4, ELL3, FAM178B, H1-1, H1-2, H1-3, H1-4, H1-5, H2AC1, H2AC11, H2AC12, H2AC14, H2AC15, H2AC16, H2AC17, H2AC19, H2AC20, H2AC21, H2AC25, H2AC4, H2AC6, H2AC7, H2AC8, H2AJ, H2AX, H2BC11, H2BC13, H2BC14, H2BC15, H2BC17, H2BC21, H2BC26, H2BC3, H2BC5, H2BC9, H3-4, H3C10, H3C11, H3C12, H3C13, H3C15, H3C2, H3C3, H3C4, H3C7, H3C8, H4C1, H4C12, H4C13, H4C15, H4C2, H4C3, H4C5, H4C7, H4C8, H4C9, NMT1, RBM39, TMIE, TNNT3, TUBB

Column: supp_053389.115_SuppTable_6_CVCA_classdesignations.xlsx-for_Bill-Supplemental_Table_6_CVCA_CLASS_DESIGNATIONS; supp_053389.115_SuppTable_5_SLregexMatchesinGenome.xlsx-for_Bill-Supplemental_Table_5_Stemloop_SL_Sequence_Element_Search
Caption: Supplemental Material
Genes (85): H1-0, H1-1, H1-10, H1-2, H1-3, H1-4, H1-5, H1-6, H1-7, H1-8, H2AB1, H2AB2, H2AB3, H2AC1, H2AC11, H2AC12, H2AC13, H2AC14, H2AC15, H2AC16, H2AC17, H2AC18, H2AC19, H2AC20, H2AC21, H2AC25, H2AC4, H2AC6, H2AC7, H2AC8, H2AJ, H2AX, H2AZ1, H2AZ2, H2BC1, H2BC11, H2BC12, H2BC12L, H2BC13, H2BC14, H2BC15, H2BC17, H2BC18, H2BC21, H2BC26, H2BC3, H2BC5, H2BC9, H2BW1, H2BW2, H3-3A, H3-3B, H3-4, H3-5, H3-7, H3C1, H3C10, H3C11, H3C12, H3C13, H3C14, H3C15, H3C2, H3C3, H3C4, H3C6, H3C7, H3C8, H4C1, H4C11, H4C12, H4C13, H4C14, H4C15, H4C16, H4C2, H4C3, H4C4, H4C5, H4C6, H4C7, H4C8, H4C9, MACROH2A1, MACROH2A2
